Gene lists read by software from the paper's tables and supplementary files (Rummagene). Names were converted to human gene symbols, whatever the organism studied; row order is not kept.

Genes (26): ACACA, ACOX1, ACTG1, AKT1, BMAL1, CLOCK, CPT1A, CREB1, CREBBP, CRY1, CRY2, DBP, H6PD, INSR, NR1H3, PCK1, PCK2, PER1, PER2, PPARGC1A, PRKAA2, PRKAB1, RPTOR, STK11, TSC1, TSC2
Column: main.nxml--Gene
Caption: hydrocarbon receptor nuclear translocator-like protein 1 (BMAL1) mRNA expression was reduced (P = 0.043, **Table 5**)  Effects of maternal intake restriction during midgestation on the mRNA expression of circadian genes in the Longissimus thoracis muscles of offspringCON (n = 10)DBPBMAL1CLOCKCRY1CRY2PER1PER2

Genes (7): BMAL1, CLOCK, CRY1, CRY2, DBP, PER1, PER2
Column: main.nxml--Item

Paper: PMC8567324
